Paper: PMC4022378
Source: Rummagene, which extracts columns of genes from supplementary tables. Genes are given as human symbols even where the study used another organism, and not in the table's order.

Column: 1750-1172-9-68.pdf-3-Antibody
Genes (9): BECN1 CNP GFAP HDAC6 MAP1LC3A MBP NBR1 NFASC UBQLN1
